Paper: PMC3664578 (part 3 of 11)
Gene lists read by software from the paper's tables and supplementary files (Rummagene). Names were converted to human gene symbols, whatever the organism studied; row order is not kept.

Column: pone.0064868.s002.xlsx-Fig2-Tables3_4-Top_370_genes_increased_by_EBV_n_370
Genes (369): AARS1, ABRACL, ACAA2, ACADM, ACAT2, AHSA1, AICDA, AIFM1, AIM2, ALDH18A1, ALDOC, ANLN, ANXA6, APOL1, APOL6, ARFIP1, ARHGAP11A, ASF1B, ASPM, ATIC, ATL3, ATP6V1A, ATP6V1C1, ATPSCKMT, AURKA, AURKB, BLNK, BNIP3, BPNT1, BRCA1, BRIP1, BST2, BTN3A2, BUB1, BUB1B, C12orf75, CABLES1, CASP1, CASP3, CBR1, CCNA2, CCNB1, CCNB2, CCND2, CCR1, CCR2, CCT5, CCT6A, CCT7, CD226, CD27, CD274, CD300A, CD38, CDC20, CDC6, CDCA2, CDCA5, CDCA8, CDK1, CDK2, CDK4, CDKN3, CENPF, CENPI, CENPK, CENPO, CEP128, CEP55, CHI3L1, CHI3L2, CISD1, CKAP5, CKS2, CLSPN, COPB2, CPAP, CR2, CRYZ, CSTF3, CXCL10, CXCL9, CYB5B, DAD1, DARS2, DCAF12, DCAF7, DDX60, DENND2D, DEPDC1, DHCR24, DHCR7, DIAPH3, DLGAP5, DPAGT1, DTL, DTX3L, DYNLL1, E2F7, E2F8, EAF2, ECH1, ECHDC1, ECT2, ELP3, ENO1, ENTPD1, ERLIN1, EXO1, FADS1, FADS2, FAM111A, FAM111B, FANCI, FASTKD1, FCRL5, FCRLA, FH, FOCAD, FOXM1, GART, GATM, GBP1, GBP4, GBP5, GCSAM, GIMAP2, GINS1, GLCCI1, GLRX, GM2A, GOLPH3L, GON7, GOT2, GPD2, GPI, GSDME, GSTP1, GTF2H3, GTF2H5, H1-5, H2AC16, H2AC4, H2BC14, H3C11, H3C12, H3C2, H3C3, H3C7, H3C8, H4C13, H4C4, H4C8, HDHD2, HDLBP, HELLS, HERC5, HERC6, HIBCH, HLTF, HMMR, HSD17B12, HSD17B4, HSDL2, IDH1, IFI16, IFI30, IFI35, IFI44, IFI44L, IFI6, IFIT1, IFIT3, IFITM1, IKZF2, IL12RB2, IL2RA, INIP, INTS7, IRF2, ITGB3BP, JAK2, KEAP1, KIAA0040, KIF11, KIF14, KIF15, KIF20A, KIF23, KIF2C, KIF4A, KNTC1, LAMP3, LARS1, LAX1, LDAH, LDHA, LDHB, LDLR, LGALS3BP, LILRB1, LIMA1, LMNB1, LPXN, LRIF1, LYAR, M6PR, MACC1, MANEA, MAP2K6, MCM10, MCM3, MCM4, MCM6, MCM8, MCOLN2, MCTS1, MDH1, MELK, METTL6, MINPP1, MKI67, MLEC, MLKL, MLLT3, MRPL51, MSANTD4, MSH2, MSMO1, MTHFD1, MTHFD2, MX1, MX2, MYB, MYBL2, NCAPD2, NCAPD3, NCAPG, NCAPG2, NCAPH, NDC80, NDUFAF1, NDUFB5, NEDD8, NME1, NMI, NRDC, NUDCD1, NUDT5, NUF2, NUP43, NUSAP1, OAS1, OAS2, OAS3, PAICS, PARP9, PBK, PCLAF, PCNA, PDCD1LG2, PFKM, PHF6, PKM, PLK1, PLSCR1, PNPO, POLA1, POLD3, POLH, POLQ, POLR2H, PPIL1, PRC1, PRDX3, PRIM1, PRMT5, PRR11, PSAT1, PSMA4, PSMA5, PSMB9, PTTG1, PUDP, QNG1, RAB10, RAB27A, RACGAP1, RAD50, RAD51AP1, RCBTB2, RFC3, RFC4, RIDA, RIGI, RMI1, RPF2, RRM2, RSAD2, RUVBL1, SAMD9L, SAMHD1, SCD, SGO2, SHCBP1, SIRAL1, SKA2, SKA3, SLAMF1, SLAMF6, SLAMF7, SLC25A40, SLC30A6, SLC38A5, SLC43A3, SLC44A1, SLFN5, SMC2, SPAG5, SPC25, SPDL1, SQOR, STAT1, STAT2, STIL, STIP1, STMN1, STT3A, SUV39H2, TALDO1, TCF19, TCL1A, TFDP1, TICRR, TLR10, TLR7, TMA16, TMEM106C, TMEM69, TMEM97, TNFRSF17, TNFSF10, TNFSF4, TOP2A, TP53, TPX2, TRAPPC6B, TRIM5, TRMT1L, TTF2, TTK, TUBB, TUBG1, TYMS, UBE2L6, UBE2T, UGDH, UHRF1, USO1, USP18, VDAC3, WARS1, WDHD1, WDR12, WDR76, XRCC4, ZDHHC16, ZNF175, ZWINT

Column: pone.0064868.s002.xlsx-Fig2-Tables3_4-Genes_decreased_by_EBV_d7_v_resting_B_cells_p_0_01_FC_1_5_n_655
Genes (643): ABCA1, ABCB1, ABCG1, ABHD13, ADAM28, ADNP2, AFF3, AFF4, AHNAK, AKAP8, AMFR, ANKRD11, ANKRD42, ANKRD49, APLP2, APPL2, AREG, ARHGAP24, ARHGAP25, ARHGAP32, ARID4A, ARID4B, ARID5A, ARIH1, ARL4A, ARL8A, ARPP19, ARRDC2, ARRDC3, ASIC3, ATF7IP, ATG14, ATP2B1, B9D2, BACH1, BACH2, BAG3, BAIAP3, BAMBI, BANF1, BAZ2A, BCL2L11, BCL7B, BCLAF1, BEX2, BLTP3B, BNIP1, BNIP2, BOD1L1, BORCS5, BRAF, BRD1, BSDC1, BTBD9, BTG1, C12orf42, C5AR1, C9orf72, C9orf78, CALM1, CASP8, CASZ1, CCDC59, CCDC93, CCNK, CCNL1, CD14, CD37, CD55, CD69, CD83, CDC14A, CDC42, CDC42SE1, CDKN1A, CDKN1B, CDS2, CEMIP2, CENPC, CEP120, CEP95, CFAP45, CFL2, CHD1, CHD2, CHD6, CHIC2, CHMP1B, CHMP7, CHPT1, CHRNB4, CIB1, CIRBP, CNIH2, CNOT6L, CNOT8, CNPPD1, COBLL1, CORO7, COX4I1, CPVL, CREBBP, CRIP1, CRY2, CSGALNACT1, CSGALNACT2, CSH1, CSNK1G3, CSRNP1, CST3, CTDSPL2, CTRL, CWC25, CXCL16, CXCL8, CXCR4, CXCR5, CYCS, CYLD, CYRIA, DAZAP2, DCLK2, DCP1A, DDX21, DDX24, DDX3X, DDX3Y, DDX5, DDX6, DEFB125, DENND3, DENND4A, DHX40, DKK3, DMWD, DNAJB1, DNAJB13, DNAJC27, DNMBP, DOP1B, DUSP1, DUSP10, DUSP6, DUSP8, DYNLT3, DYRK1A, EAPP, EBF1, EEF1A1, EFCAB12, EIF1, EIF1AD, EIF1AX, EIF1B, EIF2AK3, EIF4H, EIF5, ELF1, EML4, EMP3, ENSA, EP300, EPC1, EPC2, EPHA4, ETV3, EVI2B, EZR, FAM117B, FAM53B, FAM76B, FBRS, FBXO11, FBXO21, FBXO3, FBXO33, FCN1, FCRL1, FEM1B, FEM1C, FFAR1, FFAR2, FHIP2A, FMNL1, FNBP4, FOS, FOSB, FOSL2, FOXK2, FOXO1, FOXP1, FRS2, FTH1, GAB2, GABARAPL1, GABBR1, GABPB1, GALNT3, GARRE1, GCM1, GGA2, GGNBP2, GH1, GMEB2, GNA12, GNA13, GNB5, GNG2, GOLGA4, GPATCH3, GPR183, GPRASP1, GPRC5D, GTF2IRD2, GTF3C4, H1-10, H3-3B, HAUS3, HBB, HBP1, HEBP2, HECA, HERC1, HES1, HGSNAT, HHEX, HIF1A, HIP1R, HIPK1, HIVEP1, HNRNPA0, ICOSLG, IDS, IER2, IER5, IFNGR2, IFRD1, IFT57, IKZF5, IL1B, IL6, ILKAP, INO80D, IQCN, IQSEC1, IRAK2, IRF2BP2, IRF2BPL, IRS2, ISCA1, ISCU, IST1, ITGAM, ITPRIP, JAM3, JARID2, JMJD1C, JMY, JOSD1, JUN, JUNB, JUND, KANSL2, KAT6A, KAT6B, KAT7, KBTBD2, KCNH4, KCNH8, KDM2A, KDM2B, KDM6A, KDM6B, KHNYN, KLF10, KLF11, KLF12, KLF2, KLF3, KLF4, KLF6, KLF7, KLF9, KLHDC2, KLHL24, KMT2C, KMT2E, KRAS, KRR1, KRT16, KRTAP5-2, LAPTM4A, LAPTM5, LARGE1, LCOR, LFNG, LMBR1L, LPAR2, LPP, LRRC8A, LRRFIP1, LYN, LYZ, MAFB, MAML3, MAP1LC3B, MAP3K2, MAPK8IP3, MARCHF6, MARCHF8, MBNL2, MCM9, MDM4, MED13L, MED26, MEF2D, MEX3C, MGAT5, MKNK2, MLF1, MMD, MOAP1, MOB3A, MORF4L1, MPP7, MSL2, MTMR10, MTMR3, MTMR6, MTSS1, MYADM, MYLIP, MYO15B, NDRG1, NFKBIA, NFKBID, NFKBIE, NINJ1, NLGN3, NLRP1, NOP53, NR1D2, NR1H2, NR3C1, NR3C2, NR4A1, NR4A2, NR4A3, NRIP1, NXF1, OGFRL1, OR10A4, OSBPL10, OSER1, OVGP1, PACS1, PAN3, PAQR3, PATL1, PCBP2, PCF11, PDE1B, PDE4D, PDZD8, PELI1, PELI2, PER1, PFDN5, PHF1, PHF20, PI4K2A, PIGA, PIGB, PIK3CA, PIK3IP1, PIKFYVE, PIP4P1, PITPNM2, PLEKHA1, PLEKHA3, PLK3, PMAIP1, PNPLA2, PNPLA8, PNRC1, PPBP, PPFIBP2, PPIL4, PPM1A, PPP1R15A, PPP1R15B, PPP4R1, PPP4R3A, PPTC7, PRDM2, PRDM4, PRDM8, PRKCE, PRNP, PRRC2C, PTBP2, PTMA, PTP4A1, PTS, PXDC1, PYGM, R3HDM4, RAB11FIP1, RAB11FIP2, RAB18, RAB21, RAB30, RAB37, RALGAPA1, RANBP2, RAPGEF1, RARA, RASA3, RASGEF1B, RASGRP2, RB1CC1, RBBP6, RBM14, RBM3, RBM33, RBM38, RBM39, RBSN, RCAN3, RCN2, REL, RELB, REM2, RGCC, RGS1, RGS2, RHBDD2, RHOB, RICTOR, RIPOR1, RIT1, RLF, RND2, RNF11, RNF125, RNF138, RNF139, RNF208, RNF38, RNMT, RORA, RPGR, RPL27A, RPL30, RPS15, RPS20, RPS6KB1, RSL24D1, RSRC2, RYK, S1PR1, SAMD8, SARAF, SCAF8, SDE2, SDK2, SEC24B, SEC61A2, SECISBP2, SECISBP2L, SELENOK, SERINC1, SERTAD2, SESN3, SESTD1, SF1, SFPQ, SH2B3, SIGLEC10, SIK1, SIN3A, SIPA1L1, SIRT1, SKI, SKIL, SKP1, SLC25A26, SLC25A28, SLC25A36, SLC2A1, SLC2A3, SLC38A11, SLC49A4, SLC9A8, SMAD3, SMAD7, SMAGP, SMAP2, SMCHD1, SMURF1, SNN, SNRK, SNRPA1, SNX9, SOS2, SOX5, SP4, SPAG4, SPINT2, SPOCK2, SPOPL, SPRY1, SRSF5, SRSF6, SRSF7, ST14, ST6GALNAC6, STIM2, STK17A, STMN2, SUCO, SUMO2, SUSD6, SYF2, SYS1, TAF7, TAGAP, TAGLN, TAMALIN, TAPT1, TCF7, TCP11L2, TET3, TEX14, TGFB1, TGFBI, THBS1, TLE1, TLE4, TLE5, TLK2, TLR2, TMEM183A, TMEM62, TMF1, TMX4, TNFAIP3, TNFRSF13C, TNKS2, TNRC6B, TOB1, TOM1, TP53BP2, TP53INP2, TPST1, TRA2A, TRA2B, TRAF4, TRAF6, TRAPPC10, TREM1, TRIM62, TRIO, TRMO, TSC22D2, TSC22D3, TSPAN33, TSPYL1, TSPYL2, TSPYL4, TTC3, TTLL13, TTN, TUBA1A, TUT4, TXNIP, U2AF1, UBALD2, UBL3, UBXN7, USP16, USP24, USP3, USP30, USP36, USP7, USP8, USPL1, VAMP2, VAV3, VCAN, VCPKMT, VDAC2, VEZF1, VN1R2, VSIG1, VSIR, WAC, WBP11, WDR26, XYLT1, YBX3, YPEL3, YPEL5, YTHDC1, YTHDF3, ZBTB1, ZBTB10, ZBTB12, ZBTB16, ZBTB18, ZBTB20, ZBTB21, ZBTB43, ZC3H12A, ZDHHC23, ZEB1, ZEB2, ZFAND2A, ZFAND5, ZFP36, ZFP36L2, ZFP91, ZNF10, ZNF134, ZNF136, ZNF256, ZNF317, ZNF329, ZNF394, ZNF395, ZNF483, ZNF540, ZNF571, ZNF639, ZNF644, ZNF687, ZNF711, ZNF821, ZNF844, ZRANB1, ZXDB, ZXDC

Column: pone.0064868.s002.xlsx-Fig2-Tables3_4-Top_370_genes_decreased_by_EBV_n_370
Genes (363): ABCA1, ABCB1, ABCG1, ADAM28, ADNP2, AFF3, AFF4, AHNAK, ANKRD42, ANKRD49, APLP2, APPL2, AREG, ARID4A, ARID4B, ARID5A, ARL4A, ARL8A, ARRDC2, ARRDC3, ATG14, ATP2B1, BACH1, BACH2, BAIAP3, BANF1, BCL2L11, BCL7B, BCLAF1, BORCS5, BTBD9, BTG1, C5AR1, CALM1, CASZ1, CCDC59, CCDC93, CCNL1, CD55, CD69, CD83, CDC14A, CDC42, CDKN1A, CDKN1B, CEMIP2, CENPC, CEP120, CEP95, CFAP45, CFL2, CHD1, CHD2, CHIC2, CHMP1B, CHPT1, CIB1, CNOT6L, COBLL1, COX4I1, CRIP1, CRY2, CSGALNACT1, CSH1, CSNK1G3, CSRNP1, CXCL16, CXCL8, CXCR4, CXCR5, CYLD, CYRIA, DAZAP2, DCP1A, DDX24, DDX3Y, DHX40, DNAJB1, DNAJB13, DNAJC27, DNMBP, DUSP1, DUSP10, DUSP6, DUSP8, DYNLT3, EEF1A1, EIF1, EIF1AD, EIF1AX, EIF1B, EIF2AK3, EIF4H, EIF5, EML4, EMP3, EP300, EPC2, EPHA4, ETV3, EZR, FAM53B, FBXO33, FCN1, FCRL1, FFAR1, FMNL1, FOS, FOSB, FOSL2, FOXP1, FRS2, FTH1, GAB2, GABARAPL1, GABPB1, GGNBP2, GH1, GNA12, GNA13, GPRC5D, GTF3C4, H3-3B, HBB, HECA, HES1, HGSNAT, HHEX, HIP1R, HIVEP1, ICOSLG, IDS, IER2, IER5, IFNGR2, IFRD1, IKZF5, IL1B, IL6, ILKAP, INO80D, IQCN, IRF2BP2, IRF2BPL, IRS2, ISCA1, JARID2, JMJD1C, JMY, JOSD1, JUN, JUNB, JUND, KAT6A, KAT7, KCNH8, KDM6B, KLF10, KLF11, KLF2, KLF3, KLF4, KLF6, KLF7, KLF9, KLHL24, KMT2E, KRAS, LFNG, LRRFIP1, LYN, LYZ, MAP1LC3B, MAP3K2, MAPK8IP3, MBNL2, MCM9, MED13L, MEX3C, MKNK2, MMD, MOAP1, MPP7, MSL2, MTMR6, MYADM, MYLIP, MYO15B, NDRG1, NFKBIA, NFKBID, NFKBIE, NINJ1, NR1D2, NR1H2, NR4A1, NR4A2, NR4A3, NRIP1, OVGP1, PACS1, PATL1, PELI1, PER1, PHF1, PHF20, PI4K2A, PIGA, PIK3CA, PIK3IP1, PIP4P1, PLEKHA1, PMAIP1, PNRC1, PPBP, PPFIBP2, PPIL4, PPM1A, PPP1R15A, PPP1R15B, PPP4R1, PPP4R3A, PPTC7, PRDM2, PRDM4, PRKCE, PRNP, PTBP2, PTP4A1, PXDC1, PYGM, RAB11FIP1, RAB11FIP2, RAB18, RAB21, RAB30, RAPGEF1, RARA, RASA3, RASGEF1B, RASGRP2, RB1CC1, RBM14, RBM38, RBM39, RBSN, RCN2, REL, RELB, REM2, RGCC, RGS1, RGS2, RHBDD2, RHOB, RIPOR1, RIT1, RLF, RNF11, RNF125, RNF138, RNF139, RNF38, RNMT, RPGR, RPS15, RSRC2, SAMD8, SARAF, SECISBP2L, SERINC1, SERTAD2, SESN3, SF1, SH2B3, SIK1, SIN3A, SIRT1, SKIL, SKP1, SLC2A3, SLC38A11, SLC49A4, SMAD7, SMAP2, SMURF1, SNN, SNRK, SNRPA1, SNX9, SOS2, SOX5, SPOCK2, SPOPL, SPRY1, SRSF5, STIM2, STK17A, SUCO, SUMO2, SYF2, TAGAP, TAGLN, TAMALIN, TAPT1, TCP11L2, TGFB1, THBS1, TLE1, TMEM183A, TMX4, TNFAIP3, TNFRSF13C, TOB1, TP53BP2, TP53INP2, TPST1, TRA2A, TRAF4, TRAF6, TREM1, TSC22D2, TSC22D3, TSPAN33, TSPYL1, TSPYL2, TTLL13, TTN, TUBA1A, TXNIP, U2AF1, USP3, USP30, USP36, USPL1, VAMP2, VAV3, VCAN, VCPKMT, WBP11, XYLT1, YPEL5, ZBTB1, ZBTB10, ZBTB16, ZBTB18, ZBTB20, ZBTB21, ZBTB43, ZC3H12A, ZFAND5, ZFP36, ZFP36L2, ZNF10, ZNF136, ZNF329, ZNF394, ZNF540, ZNF639, ZNF644, ZNF821, ZNF844, ZRANB1

Column: pone.0064868.s002.xlsx-Fig2-Tables3_4-Genes_up-increased_by_CD40L_IL4_d7_v_resting_B_cells_p_0_01_FC_1_5_n_1378
Genes (1362): A2M, AAAS, AACS, AAMP, AARS1, AARSD1, ABCC5, ABCF2, ABHD4, ABHD6, ABI3, ACAA2, ACAD10, ACAD8, ACAD9, ACADVL, ACAP1, ACAT2, ACBD4, ACIN1, ACLY, ACO1, ACO2, ACOT13, ACP2, ACP5, ACP6, ACSL5, ACSS2, ACTA2, ACTG1, ACTL6A, ACTN1, ACTN4, ACTR1A, ACVR1, ADA, ADAP2, ADARB1, ADCK1, ADCY7, ADGRG5, ADIPOR2, ADSL, AGAP2, AGFG2, AGMAT, AGPAT3, AHRR, AHSA1, AICDA, AIFM1, AIG1, AIMP2, AK2, AKAP1, AKIP1, ALAD, ALAS1, ALDH18A1, ALDH1B1, ALDH6A1, ALDOA, ALDOC, ALG1, ALG3, ALKBH2, ALKBH3, ALKBH6, ALOX5AP, AMOT, ANAPC5, ANGEL1, ANKRD16, ANKZF1, ANXA5, ANXA6, AP1B1, AP1G2, AP1M1, AP1S1, AP2A2, AP2M1, AP3D1, APEH, APEX1, APEX2, APIP, APMAP, APOBEC3C, APOBEC3D, APOBEC3F, APOBEC3G, APOL1, APOL2, APOL6, AQP9, ARAP1, ARF3, ARHGAP22, ARHGAP30, ARHGAP9, ARHGEF2, ARMC6, ARPC1B, ARPC5, ARRDC1, ARV1, ASF1B, ATF1, ATF7, ATIC, ATOX1, ATP13A1, ATP5MK, ATP6AP1, ATP6V0E1, ATPSCKMT, ATXN1, AUH, AURKA, AURKB, B3GNT5, B4GALT3, BABAM1, BABAM2, BATF, BCAP31, BCAR3, BCAT2, BCKDHB, BCKDK, BCL2L1, BCL2L13, BCORL1, BCS1L, BDH1, BIRC5, BLMH, BLNK, BMF, BNIP3, BPHL, BPNT1, BRI3BP, BRK1, BSG, BST2, BTBD6, BTN2A2, BTN3A2, BTN3A3, C11orf24, C12orf75, C2orf42, C9orf85, CABIN1, CACNB1, CAD, CALM3, CAMK1, CAMKK2, CAP1, CAPG, CAPN1, CAPZB, CARS1, CASP2, CAT, CBR1, CCDC126, CCDC127, CCDC142, CCDC69, CCDC97, CCL13, CCL22, CCM2, CCNA2, CCNB1, CCNB2, CCNE1, CCNF, CCR1, CCR2, CCR4, CCT3, CCT6A, CCT7, CD151, CD19, CD1E, CD2, CD22, CD226, CD24, CD27, CD3D, CD3E, CD3G, CD4, CD40, CD40LG, CD5, CD53, CD59, CD63, CD72, CD79B, CD84, CD8A, CDC20, CDC25A, CDC45, CDCA3, CDCA5, CDCA8, CDIN1, CDIPT, CDK10, CDK2, CDK4, CDK5, CDKN3, CDPF1, CENPI, CENPO, CEP68, CEP85, CERS2, CETN3, CFAP298, CFL1, CHAF1B, CHCHD1, CHDH, CHI3L1, CHI3L2, CHMP5, CHRNA6, CHTF8, CIITA, CINP, CISH, CKLF, CLCN4, CLCN5, CLCN6, CLIC1, CLIP2, CLK2, CLN6, CLNK, CLPP, CLSTN1, CLTA, CMTR1, CNDP2, CNOT3, CNR2, CNTROB, COA3, COASY, COG4, COG7, COMMD3, COMT, COPG1, COPS6, COPS7A, COPS7B, COPZ1, COQ9, CORO1A, COX15, COX7A2L, COX8A, COXFA4, CPNE1, CPOX, CPSF4, CPT1A, CPT2, CRTAP, CSF1, CSK, CSNK1G1, CSNK2B, CSRP1, CST7, CSTB, CSTF2, CSTPP1, CTNNA1, CTNNBL1, CTNS, CTSA, CTSB, CTSC, CTSH, CTSZ, CXXC1, CYB561A3, CYB5A, CYB5B, CYB5D2, CYB5R1, CYBC1, CYC1, CYFIP1, CYFIP2, DAD1, DAGLB, DAPK1, DARS2, DAXX, DBI, DCAF11, DCAF12, DCAF7, DCAKD, DCLRE1B, DCP1B, DCPS, DCSTAMP, DCTN1, DCTN2, DCTN3, DCTPP1, DCXR, DDB1, DDB2, DDX23, DDX56, DECR1, DENND2D, DEPDC1B, DFFA, DGCR8, DGLUCY, DGUOK, DHCR24, DHCR7, DHDDS, DHPS, DHRS1, DHTKD1, DHX16, DHX58, DMAC1, DNAJA3, DNAJB6, DNAJC11, DNAJC9, DNASE1, DNMT1, DNMT3A, DNTTIP1, DOK1, DOK3, DONSON, DPAGT1, DPF2, DPP3, DPY30, DPYSL2, DRC4, DSCC1, DTD2, DTL, DUS2, DUSP6, DUSP7, DYNLRB1, E2F7, EAF2, EBNA1BP2, EBP, ECH1, ECHS1, EDC3, EEF1AKMT1, EGR2, EGR3, EHD3, EHD4, EIF2B2, EIF2D, EIF3I, EIF6, EIPR1, ELAC2, ELAVL1, ELF4, ELOVL1, ELP6, EMC1, ENO1, ENO2, EPHB1, EPS15L1, ERAL1, ERCC2, ERG28, ERI3, ERLIN1, ESPL1, ESYT1, ETFA, ETHE1, EVI2A, EVL, EXOC3, EXOC7, EXOSC1, EXOSC5, EXTL3, FADS1, FADS2, FAM216A, FAM219B, FAM50A, FAM50B, FAM78A, FANCA, FANCC, FARS2, FARSA, FASN, FBXO10, FBXO6, FCER2, FCMR, FCRL3, FCRL5, FCRLA, FDFT1, FDPS, FEN1, FERMT3, FGD2, FGL2, FH, FHIT, FICD, FKBP1A, FKBP4, FLII, FLOT1, FLT1, FMNL3, FN3KRP, FNTB, FOXM1, FPR3, FSCN1, FTSJ1, FTSJ3, FUT7, FXR2, G6PD, GALM, GALNT2, GALT, GANAB, GART, GATB, GATD3, GBA2, GBF1, GBGT1, GCNT1, GCSAM, GDI1, GEMIN6, GEMIN7, GET3, GFOD2, GFUS, GHDC, GIMAP2, GINS1, GINS2, GINS3, GLB1, GLE1, GLIPR2, GLMP, GLT8D1, GM2A, GMDS, GMPPA, GMPR2, GNAI2, GNG8, GNL3L, GNS, GORASP1, GOT1, GOT2, GPI, GPNMB, GPR55, GPX4, GRAMD1B, GRAMD4, GRAP2, GRHPR, GRINA, GRN, GSS, GSTM4, GSTO1, GSTP1, GSTT4, GTF2H5, GTPBP2, GTSE1, GTSF1, GYPE, GYS1, GZMB, H1-1, H1-5, H2AC16, H2AC4, H2BC12, H2BC14, H3C11, H3C12, H3C2, H3C3, H3C6, H3C7, H3C8, H4C13, H4C8, HADH, HAPLN3, HAUS4, HAVCR2, HAX1, HCLS1, HCST, HDAC1, HDAC3, HDAC8, HDDC2, HDDC3, HDHD2, HDHD5, HDLBP, HEATR5A, HECTD3, HEMK1, HEXA, HIF1AN, HILPDA, HINFP, HINT2, HIVEP3, HJURP, HK1, HLA-DMA, HLA-DMB, HLA-DOA, HLA-DOB, HLA-DPA1, HM13, HMBS, HMGCL, HMOX2, HNRNPAB, HOMER2, HPF1, HS3ST1, HSD17B10, HSPA8, HTATIP2, HTT, HVCN1, HYOU1, IDH1, IDH2, IDH3G, IER3IP1, IFI30, IFI35, IFT25, IFT46, IGF2R, IGFLR1, IGSF6, IKBKB, IKBKE, IKZF1, IL10RB, IL12RB1, IL17RB, IL18BP, IL1RN, IL21R, IL27RA, IL2RB, IL2RG, IL32, IL4R, ILK, IMPDH2, INCENP, ING4, INPP1, INPP5B, INTS3, INTS9, IPO13, IRF2, IRF3, IRF5, IRF9, ITFG1, ITGAL, ITPA, IVD, JAK3, JAML, JPT1, KCNAB2, KDELR1, KDELR2, KEAP1, KIAA0319L, KIAA0930, KIF20A, KIF2C, KIF4A, KLHDC3, KRI1, KXD1, L3HYPDH, L3MBTL2, LAMP3, LASP1, LAT2, LBH, LBP, LCK, LCP2, LDLR, LETMD1, LGALS3BP, LIF, LILRB1, LIMD1, LIN37, LIPA, LIX1L, LMAN2, LMAN2L, LPCAT3, LPIN1, LPXN, LRP8, LRRC41, LRRK1, LSM10, LSM4, LSS, LTA, LY96, LZTR1, M6PR, MAD2L1, MAEA, MAL, MAOA, MAP2K1, MAP2K5, MAP4K1, MAPKAPK3, MAT2A, MAVS, MBOAT1, MBOAT7, MCM10, MCM2, MCM3, MCM4, MCM5, MCM7, MDH2, MEA1, MECR, MED11, MED20, MED24, MED8, MELTF, METTL13, METTL17, METTL3, METTL6, METTL8, MFHAS1, MFNG, MFSD1, MGAT1, MGLL, MGST3, MICAL2, MID1IP1, MIF4GD, MINDY1, MINPP1, MKS1, MLEC, MLX, MMAB, MMACHC, MMP12, MMS19, MOSMO, MOV10, MPDU1, MPI, MPP1, MPV17, MPZL1, MR1, MREG, MRM1, MRM2, MRPL16, MRPL18, MRPL2, MRPL24, MRPL28, MRPL35, MRPL37, MRPL41, MRPL46, MRPL51, MRPL57, MRPL58, MRPS16, MRPS18B, MRPS23, MRPS27, MRPS34, MRPS6, MRTO4, MSRB1, MTCH2, MTFMT, MTFR1L, MTG2, MTHFD1, MTHFD2, MTHFR, MTHFS, MTHFSD, MTX2, MUS81, MVK, MVP, MX1, MYB, MYBL2, MYL12A, MYL6, MYOF, MZB1, NAA10, NAA40, NABP2, NADSYN1, NAGA, NAGK, NAPA, NAT10, NAT9, NAXE, NCAPD2, NCAPD3, NCAPH, NCDN, NCEH1, NCF2, NCF4, NDRG3, NDUFA2, NDUFA8, NDUFAB1, NDUFAF1, NDUFB10, NDUFB5, NDUFC2, NDUFS2, NDUFV1, NECAP2, NEDD8, NEDD9, NEK2, NEK6, NEK8, NEK9, NELFCD, NETO1, NFATC2IP, NFS1, NFYB, NFYC, NHERF1, NIF3L1, NIPAL3, NIPSNAP1, NIT1, NME1, NMT1, NOC2L, NOD1, NOP10, NPC2, NQO2, NREP, NSDHL, NSMCE1, NSUN4, NSUN5, NT5DC2, NTAQ1, NTPCR, NUBP1, NUDT12, NUDT2, NUP210, NUP62, NUP93, OAS1, OAS2, OAZ1, ODF2, OGDH, OGG1, ORC6, ORMDL2, ORMDL3, OS9, OSGEP, P3H1, P4HA2, PA2G4, PAAF1, PAFAH2, PAGR1, PAK1, PALLD, PARP1, PBX3, PCBP1, PCCB, PCED1B, PCK2, PCLAF, PCYOX1L, PDCD11, PDCD1LG2, PDE6D, PDIA4, PDK2, PDP2, PEPD, PEX11B, PEX19, PFAS, PFDN6, PFKFB4, PFKM, PFKP, PFN1, PGAP2, PGD, PGK1, PGM1, PGPEP1, PGS1, PHAF1, PHB1, PHF19, PHF23, PHGDH, PHYKPL, PIGM, PIGU, PIK3C2B, PIP4K2B, PIP4K2C, PKM, PLCG1, PLK1, PLOD1, PML, PNP, PNPO, POC1A, POFUT1, POLA2, POLDIP2, POLE, POLE2, POLH, POLL, POLR2E, POLR2G, POLR2H, POLR3A, POLR3GL, POLR3H, POLR3K, POP1, POP7, POU2AF1, PPARG, PPIL1, PPIL2, PPM1G, PPME1, PPP1CA, PPP1R10, PPP1R3E, PPP1R7, PPP2CB, PPP2R5D, PPP5C, PPP6R1, PPT1, PRCP, PRDX1, PRDX3, PREB, PREP, PRIM1, PRKAG1, PRKCA, PRMT1, PRMT2, PRMT5, PRMT7, PRPF19, PRPSAP1, PRR13, PRR5L, PRXL2A, PSAT1, PSD4, PSEN2, PSMB3, PSMB4, PSMB5, PSMB8, PSMB9, PSMC5, PSMD2, PSMD8, PSME1, PSMG1, PTBP1, PTGER2, PTGIR, PTPA, PTPN6, PTPN9, PTRH2, PTTG1, PTTG1IP, PUDP, PVRIG, PXMP2, PYCR2, PYGB, PYGO2, QNG1, QSOX1, RAB1B, RAB29, RAB35, RAB39B, RAB4B, RAB5B, RAC2, RACGAP1, RAD51, RAD54L, RASAL3, RBM47, RCC1, RCC2, RDH11, REEP4, REEP5, RENBP, RER1, RETSAT, RFC2, RFC5, RFT1, RFTN1, RFX5, RGS9, RHOBTB2, RIC8A, RIPK3, RITA1, RMI1, RMI2, RMND5B, RNASEH2A, RNF121, RNF144A, RNF167, RNF185, RNF31, RNPEP, RPA2, RPN1, RPS6KA1, RPS6KA2, RPUSD3, RRAGD, RRBP1, RRM2, RRP36, RTL8C, RTP4, RUVBL1, RUVBL2, RWDD2B, SAE1, SAMM50, SCAMP3, SCARB1, SCD, SCIMP, SCLY, SCPEP1, SDF2, SDHAF2, SDHAF3, SDHC, SDR42E1, SEC23B, SEC24C, SEC61A1, SELPLG, SEMA4A, SEPHS2, SEPTIN1, SERINC3, SERPINB6, SERPINI1, SFXN2, SFXN3, SH2D3C, SH3BGRL3, SHKBP1, SHMT1, SHMT2, SHPK, SIGLEC10, SIGLEC6, SIGMAR1, SIL1, SIRAL1, SIRPA, SIRPG, SIT1, SKA1, SKA3, SLA, SLAMF1, SLAMF6, SLC12A4, SLC15A3, SLC1A4, SLC1A5, SLC25A1, SLC25A11, SLC25A17, SLC25A19, SLC25A20, SLC25A44, SLC25A45, SLC26A6, SLC27A4, SLC29A1, SLC29A2, SLC2A12, SLC31A1, SLC35A4, SLC35B4, SLC35C1, SLC35D4, SLC35E2B, SLC36A1, SLC37A3, SLC37A4, SLC38A5, SLC39A1, SLC39A11, SLC39A14, SLC39A8, SLC41A1, SLC43A3, SLC47A1, SLC4A8, SLC50A1, SLC7A6, SLC7A8, SLIRP, SMARCA4, SMARCAL1, SMG9, SMIM7, SMYD4, SNAPIN, SND1, SNRNP25, SNRPD3, SNUPN, SNX1, SNX20, SNX29, SNX8, SOCS1, SPCS1, SPG21, SPINT2, SPN, SPP1, SPRED1, SPRYD3, SQOR, SREBF2, SRI, SRM, SSBP2, SSRP1, ST3GAL1, STAT2, STAT5A, STAT5B, STAT6, STIP1, STMN1, STOML2, STRADA, STT3A, STXBP2, STYXL1, SUCLG1, SUCNR1, SUMF2, SUOX, SUPT4H1, SYNE3, SYNJ2, SYPL1, SYT11, SYT17, TACC3, TADA2A, TADA3, TAF6L, TALDO1, TANGO2, TAP1, TAP2, TAPBPL, TARS2, TAS2R19, TBC1D10A, TBC1D13, TBC1D2B, TBCB, TBCD, TBCE, TBX19, TCEANC2, TCF19, TCHP, TCL1A, TCTA, TCTN3, TECR, TEP1, TERF2, TESPA1, TEX261, TFDP1, TFPI2, THOC5, THOC6, THTPA, TIAM1, TIMELESS, TIMM13, TIMM50, TIMMDC1, TIPE2, TKT, TLN1, TM7SF3, TMED6, TMEM102, TMEM106C, TMEM109, TMEM138, TMEM140, TMEM14A, TMEM14B, TMEM14C, TMEM165, TMEM185A, TMEM186, TMEM216, TMEM254, TMEM258, TMEM268, TMEM39B, TMEM43, TMEM69, TMEM71, TMEM97, TNFAIP1, TNFRSF14, TNFRSF17, TNFRSF1B, TNFRSF9, TNFSF10, TNFSF4, TNPO2, TOLLIP, TOP3A, TOR1A, TOR1B, TP53, TP53RK, TPCN1, TPGS2, TPP1, TPX2, TRADD, TRAF1, TRAF3IP3, TRAFD1, TRAP1, TRAPPC1, TRAPPC12, TRAPPC2, TRAPPC3, TREML2, TRIM21, TRIM25, TRIM27, TRIM32, TRIM68, TRIP10, TRIP13, TRIT1, TRPV2, TRUB1, TRUB2, TSEN15, TSPAN31, TSPAN33, TTC31, TTC39C, TTC9C, TTI2, TTLL12, TTLL4, TTPAL, TUBA1C, TUBA3C, TUBA4A, TUBB, TUBG1, TUBG2, TWF2, TXLNA, TYMS, UBA1, UBA7, UBE2L6, UBE2T, UBE2Z, UBE3B, UBL7, UCK2, UHRF1, UNC45A, UNG, UQCC1, UQCC2, UQCR10, UQCR11, UQCRC1, UROD, UROS, USE1, USP21, USP5, VAMP8, VAV1, VCL, VDR, VIPAS39, VKORC1L1, VMP1, VPS35L, VPS52, VPS72, VRK3, WAS, WBP1L, WDFY4, WDR1, WDR46, WDR54, WDR6, WDR77, WDR91, WSB2, WWC3, XBP1, XPO6, YARS1, YIF1A, YIF1B, ZBED2, ZBED8L, ZBTB8A, ZC3HAV1L, ZCCHC17, ZDHHC16, ZFP64, ZFYVE21, ZFYVE26, ZMAT3, ZMYM3, ZNF17, ZNF174, ZNF2, ZNF232, ZNF613, ZNF691, ZNF692, ZNF786, ZNF79, ZNF792, ZSCAN30, ZWINT

Column: pone.0064868.s002.xlsx-Fig2-Tables3_4-Top_370_genes_increased_by_CD40L_IL4_n_370
Genes (368): A2M, AAAS, AARS1, ABHD6, ACAA2, ACAT2, ACIN1, ACLY, ACP5, ACSL5, ACTA2, ACTG1, ACTN4, ACVR1, ADGRG5, AGPAT3, AHSA1, AICDA, AIFM1, AIG1, AK2, ALDH18A1, ALDOC, ALOX5AP, ANXA6, APEH, APIP, APOBEC3C, APOBEC3D, APOBEC3F, APOL1, ARPC1B, ARPC5, ARV1, ASF1B, ATP5MK, ATP6V0E1, ATPSCKMT, ATXN1, AUH, AURKA, BCL2L1, BNIP3, BPNT1, BST2, BTN3A2, BTN3A3, CAP1, CAT, CBR1, CCDC126, CCL22, CCM2, CCNA2, CCNB1, CCNB2, CCR2, CCR4, CCT3, CCT6A, CCT7, CD2, CD226, CD24, CD27, CD3D, CD3G, CD59, CD72, CD79B, CD84, CDC20, CDCA5, CDCA8, CDK2, CDK4, CENPI, CHI3L1, CHI3L2, CISH, CLCN5, CLNK, CNDP2, COA3, COG4, COPS7A, COQ9, CORO1A, CSF1, CSTB, CTNNA1, CTNS, CTSA, CTSB, CTSH, CTSZ, CYB561A3, CYB5A, CYB5B, DAD1, DARS2, DCAF12, DCAF7, DCTPP1, DDB2, DENND2D, DHCR24, DHCR7, DMAC1, DNAJB6, DPAGT1, DPP3, DPY30, DPYSL2, DTD2, DTL, EAF2, ECH1, ECHS1, EDC3, EEF1AKMT1, ENO1, ERG28, ERLIN1, ESYT1, EVI2A, FADS1, FADS2, FAM50A, FARS2, FCER2, FCRL3, FCRLA, FDFT1, FERMT3, FMNL3, FOXM1, G6PD, GART, GCNT1, GCSAM, GEMIN6, GFUS, GLB1, GM2A, GNG8, GNS, GOT2, GPI, GRHPR, GSTP1, GTF2H5, GTSF1, GYS1, GZMB, H1-1, H1-5, H2AC4, H2BC14, H3C11, H3C2, H3C3, H3C8, H4C13, HDAC1, HDHD2, HEMK1, HNRNPAB, HOMER2, HS3ST1, IDH1, IFI30, IFI35, IGFLR1, IKBKE, IL17RB, IL1RN, IL4R, ILK, IMPDH2, INPP5B, INTS3, INTS9, IPO13, IRF2, ITFG1, ITGAL, IVD, JAML, KCNAB2, KEAP1, KIF20A, KIF2C, LAMP3, LAT2, LCK, LDLR, LIF, LILRB1, LIPA, LPCAT3, LPXN, M6PR, MAL, MAOA, MAT2A, MCM3, MCM4, METTL13, METTL6, MFNG, MGAT1, MGST3, MINPP1, MLEC, MMP12, MPDU1, MPI, MPV17, MRPL51, MRPS18B, MTHFD1, MTHFD2, MTHFR, MYB, NAGA, NCAPD2, NCAPH, NCF2, NDUFAF1, NDUFB5, NDUFS2, NECAP2, NEDD8, NETO1, NIPSNAP1, NME1, NSDHL, NSMCE1, OAS1, OAS2, OGDH, PCED1B, PCLAF, PDCD1LG2, PDE6D, PFKM, PFKP, PGD, PHF19, PIGM, PKM, PLK1, PNPO, POLH, POLR2H, POU2AF1, PPIL1, PPP1CA, PPT1, PRDX1, PRDX3, PRIM1, PRKAG1, PRMT5, PRMT7, PRPSAP1, PRXL2A, PSAT1, PSD4, PSMB3, PSMB8, PSMB9, PTGIR, PTPA, PTPN6, PTTG1, PUDP, QNG1, QSOX1, RAB29, RAB5B, RAC2, RACGAP1, RDH11, RER1, RFC2, RFC5, RMI1, RPS6KA1, RRAGD, RRM2, RUVBL1, RUVBL2, RWDD2B, SCD, SCIMP, SDHC, SEPTIN1, SIGLEC6, SIRAL1, SIRPA, SIT1, SLAMF1, SLAMF6, SLC25A1, SLC25A11, SLC25A20, SLC35A4, SLC37A3, SLC39A14, SLC39A8, SLC43A3, SLC47A1, SOCS1, SPP1, SQOR, SSBP2, STAT2, STIP1, STMN1, STT3A, TALDO1, TAP1, TARS2, TAS2R19, TCF19, TCL1A, TECR, TESPA1, TFDP1, TFPI2, TIMMDC1, TIPE2, TMEM106C, TMEM109, TMEM69, TMEM71, TMEM97, TNFRSF17, TNFRSF9, TNFSF10, TNFSF4, TP53, TPX2, TRAF1, TRAF3IP3, TRAFD1, TREML2, TSPAN31, TTC9C, TUBB, TUBG1, TXLNA, TYMS, UBE2L6, UBE2T, UHRF1, UQCC1, USP5, VCL, VPS72, WSB2, XBP1, ZBED2, ZC3HAV1L, ZDHHC16, ZWINT

Column: pone.0064868.s002.xlsx-Fig2-Tables3_4-Genes_decreased_by_CD40L_IL4_d7_v_resting_B_cells_p_0_01_FC_1_5_n_263
Genes (257): ABCA1, ABCB1, ABCG1, ACSM3, ACTL7A, ADNP2, AKAP8, ANKRD49, AREG, ARID5A, ARL4A, ARRDC2, ATF3, B9D2, BACH1, BANF1, BAZ2A, BCL7B, BORCS5, BRD1, BTBD9, BTG2, C5AR1, CA2, CASZ1, CCDC93, CD55, CD69, CDC42, CDKN1A, CEMIP2, CFAP45, CFL2, CHMP1B, CHPT1, CKAP4, COX4I1, CR1, CREBBP, CRIP1, CRY2, CSGALNACT1, CSH1, CSRNP1, CWC25, CXCL16, CXCL8, CXCR4, CYCS, CYRIA, DBF4, DDX24, DNAJB1, DNAJB13, DNMBP, DPH3, DUSP1, DUSP10, DUSP2, DUSP5, EBF1, EEF1A1, EIF1, EIF1AD, EIF1B, EIF4H, EMP3, ENC1, EZR, FBXO33, FCGR2A, FCN1, FFAR1, FGFBP2, FOS, FOSB, FTH1, FUNDC2, GAB2, GABARAPL1, GABPB1, GADD45B, GCM1, H3-3B, HBB, HECA, HES1, ICOSLG, ID1, IDS, IER2, IFNGR2, IL12A, IL1B, IL6, ILKAP, IQCN, IQSEC1, IRAK3, IRF2BP2, IRF2BPL, IRS2, ITPRIP, JMY, JOSD1, JUN, JUNB, JUND, KAT7, KCNH8, KDM6B, KLF10, KLF11, KLF2, KLF4, KLF6, KLF9, LCE1E, LYN, MAPKAPK2, MEF2D, MKNK2, MOAP1, MORF4L1, MPP7, MXI1, MYADM, MYLIP, NDRG1, NFKBIA, NFKBIB, NINJ1, NLRP1, NOCT, NR4A1, NR4A2, NXF1, OVGP1, P2RX5, PAQR3, PDE1B, PDE4D, PEG10, PELI1, PELI2, PER1, PHF1, PIGA, PIK3IP1, PIM2, PMAIP1, PNRC1, PPBP, PPFIBP2, PPP1R15A, PPP1R15B, PRDM2, PRDM4, PRKCE, PRNP, PTMA, PTS, PXDC1, PYGM, R3HDM4, RAB11FIP1, RAPGEF1, RARA, RASA3, RASGEF1B, RASGRP2, RBM3, RBM38, RBSN, RELB, REM2, RGCC, RGS2, RHOB, RHOH, RNF139, RPGR, RPL30, RPS15, S1PR1, SAMD8, SELENOK, SERTAD1, SF1, SGK1, SH2B3, SIK1, SLC25A26, SLC25A28, SLC49A4, SLC5A6, SMAD3, SMAD7, SMAP2, SMURF1, SNAP91, SNX9, SOCS3, SOX5, SPOCK2, SPRY1, STRAP, TAGAP, TAGLN, TAMALIN, TCP11L2, TEX14, TGFB1, THBS1, THEMIS2, TLR2, TMEM183A, TNFRSF13C, TNFSF9, TP53INP2, TRA2A, TRAF4, TSC22D2, TSC22D3, TSPYL1, TSPYL2, TTLL13, TUBA1A, U2AF1, UBALD2, UBC, USP15, USP3, USP30, USP36, VCAN, VPS37B, WDR45B, YBX3, YPEL5, ZBTB10, ZBTB16, ZBTB21, ZBTB43, ZC3H12A, ZDHHC23, ZFAND2A, ZFP36, ZFP36L2, ZNF165, ZNF317, ZNF329, ZNF394, ZNF395, ZNF711, ZNF821, ZXDA

Column: pone.0064868.s002.xlsx-Fig2-Tables3_4-genes_differing_between_EBV_d7_and_CD40L_IL4_d7_p_0_01_FC_2_n_249
Genes (244): A2M, ABLIM2, ACP5, ACVR1, ADA2, ADAP2, ADARB1, ANKRD42, AP1B1, APOL2, APOL6, ARHGAP22, ATP5PD, AUH, BABAM2, BCAT1, BCL6, BHLHE40, BMF, BST2, CABLES1, CAMSAP2, CARD6, CASP10, CCDC126, CCDC88A, CCL13, CCL22, CCL25, CCR10, CCR4, CD1C, CD300A, CD38, CD3D, CD3E, CD3G, CD40, CD5, CD79B, CD83, CEP128, CHDH, CHI3L2, CHST10, CIITA, CISD1, CISH, CLCN5, CLDN12, CNN3, CR1, CR2, CTNND1, CTSB, CTSZ, CXCL10, CXCL9, DAPK1, DCSTAMP, DDX60, DPYSL2, DUSP10, DUSP5, DUSP6, E2F7, EHD3, ELAPOR1, ELOVL6, ENC1, ENPP2, EPHB1, FBXO16, FCER2, FCGR2A, FCGR2B, FCRL3, FNDC3B, GALNT10, GATA3, GATM, GCSAM, GIMAP6, GINS1, GLCCI1, GLIPR2, GPHN, GPM6A, GPR15, GPR155, GPR160, GRAMD1B, GSDME, GUCY1A1, GUCY1B1, H2AC15, H3C12, H3C2, H3C3, HEG1, HERC5, HERC6, HLA-DMA, HLA-DMB, HMCES, HMGN5, HNF1B, HOMER2, HS3ST1, HSPA5, HTR3A, IFI44, IFI44L, IFI6, IFIT1, IFIT3, IFITM1, IKZF2, IL10, IL12RB2, IL13RA1, IL17RB, IL4R, IPCEF1, ISG20, ITGAL, ITM2C, JAML, JCHAIN, KIR2DL2, LAIR1, LAMC1, LAMP3, LCP2, LGALS3BP, LGMN, LIPA, LPP, LY6E, MACC1, MAL, MAN1A1, MAOA, MAP2K6, MAP3K8, MELTF, MGAT1, MLKL, MMP12, MNDA, MOXD1, MRPL44, MTHFR, MX1, MX2, MYBL2, NCF2, NECAP2, NETO2, NFIL3, NFKBIZ, NR4A3, OAS1, OAS2, OAS3, OASL, ORC1, P2RX5, PAK1, PALLD, PAPSS1, PCED1B, PDLIM1, PIK3R3, PIM2, PLAC8, PLD4, PLSCR1, POLQ, PRDM1, PRICKLE1, PRKCA, PTAFR, PTGER2, PTGIS, PTP4A3, QSOX1, RAB37, RAPGEF2, RGS9, RHOH, RNASE6, RNF125, RNF144B, RNF19B, RNF213, RPS6KA2, RSAD2, RTL8C, S100A10, S1PR1, SEC24A, SEC24D, SH3RF1, SH3TC1, SIGLEC10, SIGLEC6, SIRPA, SLAMF7, SLC2A5, SLC30A4, SLC37A3, SLC38A11, SLC41A1, SLC44A1, SLC47A1, SLC7A8, SNX29, SPINT2, ST3GAL1, STAT2, STK3, STK39, STOM, SYPL1, TARS2, TCL1A, TENT5C, TERF2, TFPI2, TGFBI, TMEM71, TNFRSF13B, TNFSF10, TNFSF8, TOM1, TRIM25, TSPAN33, USP18, VCL, XYLT1, ZBTB8A, ZNF215, ZWINT

Column: pone.0064868.s002.xlsx-Fig2-Tables3_4-genes_expressed_higher_in_EBV_d7_v_CD40L_IL4_d7_p_0_01_FC_2_n_134
Genes (131): ADA2, APOL2, APOL6, BCAT1, BST2, CABLES1, CAMSAP2, CARD6, CASP10, CCDC88A, CCL25, CCR10, CD300A, CD38, CEP128, CHI3L2, CISD1, CLDN12, CNN3, CR1, CR2, CTNND1, CXCL10, CXCL9, DDX60, DUSP10, DUSP5, E2F7, ELOVL6, ENC1, ENPP2, FBXO16, FCGR2A, FCGR2B, FNDC3B, GALNT10, GATM, GCSAM, GIMAP6, GINS1, GLCCI1, GPHN, GPM6A, GPR15, GPR155, GPR160, GSDME, GUCY1A1, GUCY1B1, H2AC15, H3C12, H3C2, H3C3, HEG1, HERC5, HERC6, HMCES, HMGN5, HNF1B, HSPA5, IFI44, IFI44L, IFI6, IFIT1, IFIT3, IFITM1, IKZF2, IL10, IL12RB2, IPCEF1, ISG20, ITM2C, JCHAIN, LAMC1, LAMP3, LGALS3BP, LGMN, LY6E, MACC1, MAN1A1, MAP2K6, MLKL, MNDA, MOXD1, MRPL44, MX1, MX2, MYBL2, NETO2, OAS1, OAS2, OAS3, OASL, ORC1, P2RX5, PAK1, PAPSS1, PDLIM1, PIK3R3, PIM2, PLAC8, PLD4, PLSCR1, POLQ, PRDM1, PRICKLE1, PTAFR, PTP4A3, RAPGEF2, RHOH, RNASE6, RNF213, RSAD2, S1PR1, SEC24A, SEC24D, SH3RF1, SLAMF7, SLC2A5, SLC44A1, STAT2, STK3, STOM, TCL1A, TENT5C, TNFRSF13B, TNFSF10, TRIM25, USP18, ZNF215, ZWINT

Column: pone.0064868.s002.xlsx-Fig2-Tables3_4-genes_expressed_lower_in_EBV_d7_v_CD40L_IL4_d7_p_0_01_FC_2_n_115
Genes (113): A2M, ABLIM2, ACP5, ACVR1, ADAP2, ADARB1, ANKRD42, AP1B1, ARHGAP22, ATP5PD, AUH, BABAM2, BCL6, BHLHE40, BMF, CCDC126, CCL13, CCL22, CCR4, CD1C, CD3D, CD3E, CD3G, CD40, CD5, CD79B, CD83, CHDH, CHST10, CIITA, CISH, CLCN5, CTSB, CTSZ, DAPK1, DCSTAMP, DPYSL2, DUSP6, EHD3, ELAPOR1, EPHB1, FCER2, FCRL3, GATA3, GLIPR2, GRAMD1B, HLA-DMA, HLA-DMB, HOMER2, HS3ST1, HTR3A, IL13RA1, IL17RB, IL4R, ITGAL, JAML, KIR2DL2, LAIR1, LCP2, LIPA, LPP, MAL, MAOA, MAP3K8, MELTF, MGAT1, MMP12, MTHFR, NCF2, NECAP2, NFIL3, NFKBIZ, NR4A3, PALLD, PCED1B, PRKCA, PTGER2, PTGIS, QSOX1, RAB37, RGS9, RNF125, RNF144B, RNF19B, RPS6KA2, RTL8C, S100A10, SH3TC1, SIGLEC10, SIGLEC6, SIRPA, SLC30A4, SLC37A3, SLC38A11, SLC41A1, SLC47A1, SLC7A8, SNX29, SPINT2, ST3GAL1, STK39, SYPL1, TARS2, TERF2, TFPI2, TGFBI, TMEM71, TNFSF8, TOM1, TSPAN33, VCL, XYLT1, ZBTB8A
